Paper: PMC9482804
Source: Rummagene, which extracts columns of genes from supplementary tables. Genes are given as human symbols even where the study used another organism, and not in the table's order.

Column: CTM2-12-e1029-s001.xlsx-Table-S3-Supplementary_Table_S3_Statistical_test_results_of_immune_cells_among_subgroups
Caption: profile the global genomic patterns of OC, a total of 4,188 tumour‐specific genes (Figure **S1**)  Supporting Information  Click here for additional data file
Genes (28): TNFRSF18, TNFSF13B, TNFSF14, CD86, CD27, HAVCR2, CD80, TNFRSF9, VTCN1, TMIGD2, TIGIT, BTNL2, ICOS, LTA, CTLA4, CSF1R, CD96, LAG3, KIR2DL1, CD70, LGALS9, TNFSF4, HHLA2, TNFRSF13C, PDCD1, CD48, PDCD1LG2, CD274

Column: CTM2-12-e1029-s001.xlsx-Table-S4-Supplementary_Table_S4_Mutation_rates_of_genes_in_groups
Caption: profile the global genomic patterns of OC, a total of 4,188 tumour‐specific genes (Figure **S1**)  Supporting Information  Click here for additional data file
Genes (35): CCND2, KMT2B, ATM, PIK3CA, ETV5, TP53, CD27, ERBB2, MYC, EIF3E, SMARCA4, CCNE1, SOX2, MAP3K13, BRCA2, BRAF, NOTCH2, MTOR, FAT4, AKT2, CDK12, BCL6, GATA4, PTK6, FAT1, PIK3CB, SMARCA2, KMT2C, KRAS, NOTCH3, ARID1B, NDRG1, RB1, TP63, PTEN

Column: CTM2-12-e1029-s001.xlsx-Table-S10-Supplementary_Table_S10_Sources_of_functional_genes_in_Figure2_c
Caption: profile the global genomic patterns of OC, a total of 4,188 tumour‐specific genes (Figure **S1**)  Supporting Information  Click here for additional data file
Genes (41): SPATA19, BRSK2, MAGEA10, MAGEB2, DMRT1, TMEFF2, PAGE5, PRM1, GAD2, TMEM108, CCDC33, MAGEC1, GAL3ST1, GPC3, MYT1, EFNA3, ARMC3, FGFR3, SYCP1, PLAC1, SSX1, SLCO6A1, PRSS54, IVL, CTCFL, TPPP2, ALDH3A1, AKAP4, MAGEA6, HSD3B2, SHH, MAGEA11, MAGEA4, TAF7L, UGT2B4, MAGEC2, NLRP4, TKTL1, TNFSF4, MAGEA12, NEK5

Column: CTM2-12-e1029-s001.xlsx-Table-S11-Supplementary_Table_S11_Sources_of_functional_genes_in_Figure3_c
Caption: profile the global genomic patterns of OC, a total of 4,188 tumour‐specific genes (Figure **S1**)  Supporting Information  Click here for additional data file
Genes (53): CXCL8, ICAM1, TIGIT, VCAN, HLA-DRA, ICOS, CPXCR1, HLA-B, PDCD1LG2, TNFRSF18, HLA-DMB, BLK, CD70, COL5A1, TGFBI, BTK, PSMB9, ZAP70, FBP1, HLA-DOA, TYMP, MLKL, CD86, ALOX5, CD80, CD274, LTC4S, LCK, CD44, MAGEB4, GLRX, CD27, HLA-A, TNFRSF9, CD74, PDCD1, FGR, MAGEA8, B3GNT3, LAG3, HLA-DMA, HAVCR2, HLA-DQB1, HLA-C, LAIR1, PLAU, HLA-DOB, STAB1, CTLA4, MAGEA1, SPMAP2, TNFSF14, VTCN1
